Gene lists read by software from the paper's tables and supplementary files (Rummagene). Names were converted to human gene symbols, whatever the organism studied; row order is not kept.

Genes (1453): EIPR1 RRP7A PLEC MARCKS HARS1 UAP1 CD3G MAP4K4 HSPA5 RNASET2 PHB2 CDK4 RPL10A UBE2M FOXP1 RPS15A EEF1B2 MRPL51 DNPH1 RALGPS2 COPZ1 MT1G RPL35 CHRNE QPCT NDUFC1 THRAP3 MYL6 PLTP KIF5B IRAG2 ZDHHC21 FBL RPL31 AIM2 HMGA1 SUN2 NUSAP1 ARHGDIB MLF2 LGALS9 TRIP12 SAT1 MBD2 GNL2 NT5DC2 SDAD1 ATP5F1E USP48 STXBP2 ASH1L FBXW11 PSMC3 STK4 CCT7 NDUFS3 DIAPH1 RBM17 BCL6 NKG7 CCNQ MT-ND3 NSFL1C TAX1BP1 RPS12 PRKCSH PPP6R1 BRD7 PDIA3 TPI1 VSIR HNRNPA2B1 AGA ROMO1 PDHB DNAJC15 ENO1 NDUFS2 COPS6 NAPSA SH3KBP1 HLA-DRA PAICS MAGED1 KHDC4 MSN EEF1A1 PRKACA CCNC ANXA7 SERTAD2 H4C3 RPL7 LMAN1 HEXB FASN EPRS1 CRELD2 EP300 HADH HLA-DMB GTF2I VAMP8 NUDT5 RPL32 FIS1 NDUFB2 SPTAN1 HLA-E UGP2 LGALS3 NUCLEOLIN MRPS2 AAK1 CD52 HSPB1 STAT6 INTS1 P4HB SELENOM DOK2 EMG1 PARP14 SUPT4H1 AP3S1 CFD PTBP3 TIMM17A SLA CLSTN1 RNF213 GNAI2 CD27 HSP90AB1 WDR6 PRPF38A CLTC BACH2 RPL36A CHD8 NCBP2 ARHGAP17 CYBB EXOSC8 GIMAP4 RGS13 SMC2 SRSF2 SERPINF1 SNRPD2 NDUFB1 GPX7 CMIP ATRAID DTNBP1 TMED2 YIPF2 UIMC1 RNASE6 MYO1C NDUFS8 SNRNP200 PRR13 BCL2 NINJ1 REEP5 TUBB NDUFA9 TOMM20 INSIG1 ATP5MK AMD1 PFDN6 ACAA2 PABPN1 RPLP1 GRINA SIL1 GMPPA ATXN10 NUP37 SURF6 CD79B CST3 SETX SPSB3 NDUFV1 COPRS LAMTOR2 IMPDH2 UBE2Q1 GMFG ACYP2 RPL13A MT1X CSNK2B JCHAIN SLC38A1 TAF10 SPCS3 IDH3G COXFA4L2 CHID1 DYNC1I2 FKBP5 KDM2A TMEM243 PPP4R2 EMC4 XRCC6 MZT2B ZBTB48 MAN2A1 OGT CCR10 VAMP5 MARCHF2 CD3D RPL15 ALYREF SSRP1 RAB11FIP1 S100A11 PET100 HLA-A SRPRB ZBTB7A TAS1R3 CXCR3 S100A9 RPL30 GNAS HEATR5B MT-ATP8 DDX5 TXNDC15 RC3H2 MAP1LC3A AIF1 FCGR3A PSMB2 PKM AFF3 BUB3 DDX56 LAPTM5 PRDM1 SMAP2 CRTC2 SSB EEF2 PSMD2 CYS1 REXO2 LARS1 WNK1 SKAP1 HADHB KRT5 PSMD7 BBLN IFT25 PPP1R10 SMG1 PTGDS CD68 DDIT4 TCP1 PPP1R9B COPE ZC3HAV1 TUBA1B RPS29 TIMM8B RFC4 PACS1 SDHA AUP1 MEF2D RPL39 TNFRSF1B SF3B2 PRDX4 HNRNPUL1 UPF2 C1QA C1orf162 MDM2 MRPL24 FOLR2 OTULIN DTX1 LSM7 URI1 POLR1F ARL6IP1 CEBPB TSPAN13 CCNL2 IK MCM5 MAFB WDR81 HLA-DQA2 FOXK2 RNF187 ABLIM1 PSMB8 LDHA RPL12 DNTTIP1 RBPJ TBCA ADGRE5 FAM120A CREB3L2 NUDC CENPM NDUFA1 VIM BRD9 NOP58 PRP4K SRP72 FAAP20 S1PR4 POLDIP2 CD93 ECH1 ETS1 RPL28 CHCHD2 TYMS ATF5 GYG1 MGAT4B SMARCD1 SAR1A ORC6 S100A6 ERGIC2 SKP1 MBNL2 NUF2 CPEB4 BCL2L11 IKZF1 GLUL SEC13 XRCC5 PFN1 RPL14 WDR82 RPL23 ANXA2 RAC1 SMDT1 GUCA1A MRPL52 MAD2L1 UBALD2 CARS1 PPP1R2 CNPY1 NAP1L1 NDUFB8 KLHL42 SHMT2 TYROBP POP4 CFLAR HLA-C MARF1 RHOQ TARS3 GIT1 NACA SERPINA9 COX6C EMILIN2 SEC63 MAT2A MAPK8IP3 CXCL16 TAPBPL NAA38 XRRA1 PDIA6 PSAP DCPS MT2A TMEM9 STAT2 ADD1 HSPBP1 SRSF11 ARID5A EIF5 TRIM36 UQCRFS1 MRPL3 INPP5D EIF3E MX1 ATP6V0A1 GOLGA8A SELENOF PARP4 CSF1R IFNAR2 PA2G4 EID1 CMC2 CLPTM1L COX6A1 ZFP36L1 PIM2 GZMK KXD1 WAC EAF2 IL13RA1 NUCB1 CENPF STK11 ST13 PREB IL7R MEI1 UBB CCNB1 SELENOW MAGED2 PDPR PDCD4 RPL37A PSMB6 B2M SSR3 LRP1 HLA-DPB1 CHMP2A RBM42 ERP44 ETV6 TSC22D3 IZUMO4 HLA-DRB5 ANAPC13 FDPS ITPKB GPAA1 LCK PDCD10 AP3D1 NME1 USP16 UBE2V2 GNB1 PAPOLA DDX39A EDEM2 ATG3 AAMP ANAPC5 PRDX2 COX20 POLR2G MT-CO3 FCRL5 CACNA1B CELF2 GZMA BRD4 STING1 PHAX FMNL1 DNAJC1 MRPS18B TOMM40 TNFRSF17 CCL5 MRPL37 MAP2K2 ATOSA STAB1 PRCC SDHC ZYX TMEM59 TMEM208 CD247 PGLS PTPN18 KARS1 GALNT1 MYO1G IMP4 TESC IL17RA MTLN ZNF787 RASAL3 CTBP1 ZFP36L2 SDF4 LSM3 CDC42SE1 SOCS1 HNRNPDL DBNL HAMP CCT5 IKZF3 PSMD12 DIP2A ALG3 GZMM LAIR1 SAMD1 BEX3 BRD2 PLAAT4 GPX4 PTMS RPL41 HNRNPM RABAC1 AP2S1 NT5C KRTCAP2 LDHB PSIP1 ICAM2 ATXN2L CTU1 C11orf68 MT-ATP6 GMDS RPS23 EVA1B RPS2 ZWINT RPS18 LUC7L3 RBM33 NDUFAF3 RPL36 EVL DNPEP GRK6 RACK1 RGS16 PARM1 PES1 CARD16 BNIP3 RPS13 ALG5 RASSF4 UBAP2 CRIP1 TFEB HMGB1 MT-CO2 UBL7 RBIS SERPINA1 RASSF6 R3HDM4 RAB1B PRDX6 IRF2 TFRC KIAA0040 GPSM3 SCRN2 MANF SF1 FKBP2 ZFPM1 VNN2 CCDC6 KDM6B NOP56 CTSS MTHFD2 ISG15 JARID2 SELENOS NDUFS6 EXOSC6 CD14 PNP RNF181 LARP1 CD38 MT-ND4L PGD CLK1 PLBD1 TALDO1 HSD17B8 MDM4 PMPCB MAP4 TMT1A MRPL27 ITGB2 RPS27A ZAP70 VEGFB RPS27 PSME2 SESN1 MLEC KLF2 ATP5F1A YPEL3 AKNA RAPGEF1 TZMP1 CD2 TK1 ACTG2 ARL1 MXD4 PMAIP1 CCND3 HCST RNASE1 NME3 BPTF DERL2 UBE2S IFI16 MIF ZRANB2 MOB3A DERL3 SLC25A39 ACADVL TLE4 ERLEC1 PCGF5 UBA52 RBBP4 ISCU BCCIP ABHD17A PIK3IP1 HRAS CD53 RPL35A HLA-DQA1 SOX4 LMO4 ERP29 G6PC3 MARCO PPP1CA IGF2BP3 TOMM7 MT-ND4 RPS7 CCT8 CORO1A NUDCD3 RBMX MACROH2A1 MS4A1 PQBP1 JDP2 KDM5C ZNF275 B9D1 SMC4 TMSB4X ARHGAP1 EMP3 UQCRC1 EBF1 EZH1 PRRC2B ZNF207 FAM107B LRPPRC GADD45A TIMMDC1 RPAP3 IL32 C1GALT1C1 ADA RPS19 SIPA1 CALR SVBP RARS1 MKI67 RERE LTB ITGB1 ISOC2 RBM26 BLVRA TFG APBB1IP CDK1 GFUS UVRAG PHGDH CPNE1 IER3 ARF4 DNAJC8 IQGAP1 NCOR2 TRAPPC3 EIF4H LST1 CSNK1G2 TM9SF2 ATP2A3 APOLD1 BLOC1S1 RPL29 FAM133B CIRBP ENDOG NUP210 SNX6 SPCS1 PSMD4 KIF22 SPCS2 KPNA2 EIF4A3 ACTR2 CRTAP VSIG4 APOC1 MBNL1 SSR2 SIGIRR PSMB3 UFM1 SEC23B MYO1F CDC5L CCDC85B CBX4 RECQL4 CALM2 LITAF CYBC1 RPS11 TXNDC11 PIM1 RPL5 GNL3 BEX5 CSK KCNN3 EIF4A2 TOP2A NBEAL2 PDIA2 DPM1 PCMT1 MCRIP1 USP7 FKBP8 POMP PRDX1 RPL7A UBE2D2 NDUFB9 PSMC4 FBP1 BSG CDV3 AKAP13 RHOC PDAP1 SELENOT SLC7A5 RPN2 IFI27 LYVE1 RAB2A TES HERPUD1 PRF1 TMC8 MCTS1 OSTC CHPF TIMM50 FCGBP HERC1 STK24 SNRPA1 CD2BP2 FGL2 GDI2 CYTH1 HSPD1 MARCKSL1 ATP5PO SRSF5 SPIB YWHAG IFI35 RAE1 CD63 RPL24 TUFM MRPL22 RPS10 IER5 RANBP2 RPL19 RTN3 AURKB NCOA3 SPACA3 SEC31A EIF5B ESD LAT ITGAL CCNY MRPL23 TIMP1 CYCS ACTR3 DDX17 CD81 ETFB MEPCE CD4 PSMC5 DUS1L CELF1 ARL4C LMAN2 CACYBP GPN2 NPM3 OGA TSPO CD19 OGDH DGKA GNA12 SH2D3C HSD17B10 RC3H1 CWF19L2 SH2B2 SLC38A2 ATF7IP PRDM15 HMGB2 PTPN23 CYC1 NUMA1 UQCRH UBE2J1 U2AF1L4 PPM1M ILF2 SDHB UQCR11 WASF2 PIP4K2A BOD1L1 YIPF6 EBP SH3BGRL HLA-DPA1 PSME1 HDAC2 NDUFC2 PGRMC2 MTCH2 HLA-DRB1 CD3E PSMD8 UQCC5 MYO7A S100A4 HNRNPD NLRP7 FKBP3 NDUFAF8 BCAP31 GNLY PDHA1 ATP5ME UBL5 PTOV1 ARMCX3 WDR45B TMSB10 TOX2 RANBP1 RPL4 SF3B5 QKI GIMAP7 FUS CD180 PFDN5 PCNA RPL37 TYK2 ST3GAL1 VPS13C PDIA4 PBXIP1 NDUFB6 EXOSC1 RPS27L YBX3 MRPL57 B3GALT6 NFATC2IP PSMB1 PLEKHM2 ADRM1 RSRP1 LAT2 KIFC1 ASB2 COXFA4 SOBP CD74 PSMB10 MYH9 TMEM147 RAB13 IFITM3 KMT2B PRKAG1 DGKZ PARP1 HNRNPAB PUM1 NCBP2AS2 LAX1 GZMH FAM174C GOT2 P2RY8 EIF3I RALGDS SNRPB2 CKS1B TPRKB C1QC MKNK2 RASSF2 RPS16 PAX5 RPS20 COASY RPS3A RAP1A YBX1 ACO2 IKBIP KIAA1217 MZB1 PIK3R1 UBA5 CEP57 CD7 GAB1 NOP53 SH3BGRL3 GRK3 NAXE RPS5 CBX6 JSRP1 HNRNPC AHNAK ORMDL2 YIPF5 LGALS1 IFI27L1 RPLP2 UBR4 TPP1 NSA2 ADAR CHMP7 MORF4L2 PPP1R7 ORAI1 MARCHF9 NASP RPL11 FXYD5 F13A1 H1-10 LRRC24 CD37 RANGAP1 PPP1R14B ARPC5 SYTL1 PKN1 SRP54 ZMIZ2 ARPC2 OST4 MARK2 RPN1 MRPL41 DARS1 MRPL48 RPS26 PPP1R35 STRAP MCM3 TMED9 VPS29 SYF2 SLC25A6 GRHPR POLR2A SSR4 PAK2 NOL9 ATP6V1F PMVK POLDIP3 PPP2R1A KAT6A HMMR TCF3 SRSF6 AKIRIN1 POU2AF1 METRNL NXPH4 SF3B3 SNU13 HBB MCM7 PTMA ABCA7 BASP1 TRAM1 MPHOSPH6 BIK CUTA CCNA2 ATP5IF1 RNF7 OAZ1 PRDX3 RASGRP2 RNASE2 ALOX5AP TRIM28 TPX2 MDH2 RPS21 BST2 H3-3B HLA-DOB ALKBH7 CEP350 YIPF3 MVD HSP90B1 STK10 RPL22 RPL27A CHST15 MAGOHB POLR2C EPS15 PYCARD RPS24 YWHAQ CXCR4 RPL34 COX17 RPF2 YTHDF2 SCAF1 SSU72 COMMD6 ARHGAP30 DCTN4 ATP5PF ARF1 NMT1 HUWE1 MRPS10 RER1 GPR160 SLC35B1 NUCKS1 RPS6 GIT2 ENG PSMD6 RBM23 HSP90AA1 ANKRD33B DDX24 SNRPC TBC1D1 PTTG1 USP22 MAPKAPK2 CD72 U2SURP OAZ2 TUBA4A LYN PSMB7 PDE7A IQSEC1 FURIN COLGALT1 NUDT21 ODC1 TMEM176B SEC24C SRRM2 THUMPD3 CLCN7 NUCB2 TIMP2 SOD1 TECR DDOST IDH2 GNG5 RUVBL2 RAB21 DCAF8 CCT2 PRKDC ACTB CEBPD NFKB1 IST1 ARHGDIA ARHGAP45 PSMA3 UBE2E1 PPIB PSMD11 PGK1 BTG1 PCBP1 PAXX ZDHHC14 LENG8 GGNBP2 OXLD1 ANP32E FYB1 RILPL2 UCP2 TPT1 LMO2 GCN1 DENND6B CST7 BCKDK RPS17 CLSTN3 NDUFA11 CASP8 CHCHD10 PPP1R18 OXA1L ATOX1 RUNX3 GNB3 ATXN7L3B CTSA RPS25 UBC HLA-B LRPAP1 RNPEPL1 CCR7 CCT3 C6orf62 PRCD JTB DAD1 DERL1 ATG101 BTF3 DNAJC3 TBL1XR1 VCP UQCRC2 OTUD5 CFAP97 EMC3 RPS15 SUGP2 MTREX UPF1 RPL18 TBC1D5 RESF1 ATP5F1B BMF MRPL21 AP2M1 CREBRF MT-ND5 S100A10 PIP5K1C PSMC2 PABPC4 USF2 CNBP RPL13 UBE2Z SYNC PRPF8 HCLS1 SH3BP5 EIF2AK4 MIF4GD EIF3H PRRC2A ING4 RBM38 TMEM238 PHC2 GSTP1 CYBA CNIH1 MECP2 PTBP1 SAMM50 DDX54 KMT2A TUT7 ATP5MC1 RPL38 XBP1 TXNIP ELK3 IFT27 TIMM9 PDIA5 RAD51AP1 BIRC2 PLK1 C3AR1 CCDC107 DNAJC21 RPL22L1 GMPPB AP1S2 NPLOC4 HNRNPA0 LCP1 RNF114 CD79A CASC3 FCRLA MT-ND2 VPREB3 TAPBP LAMTOR5 EIF1AY FLNA UBE2L6 EMC7 TMA7 PRDM2 EIF3L EIF2S2 SMARCB1 AURKA CKS2 EHBP1L1 ERH BAX TRIR RPL21 HLA-DMA LSP1 EIF3M PSMA4 TUBB2B NMRK1 ANAPC11 PTPN11 MGAT2 FCGRT EEF1D TMBIM6 B4GALT3 CDKN3 LONP1 SUPT6H A1BG MRPL33 PTPN6 SETD2 DOCK10 CDC42SE2 EIF1 POLR1H TRAP1 CCNB2 RGS10 ENY2 SDF2L1 SAE1 GAPDH BIRC5 UBXN4 PNISR GYPC GOLGA8B FADD CCND2 SSBP1 ZNF622 P4HA2 TYMP UBE2D3 EIF6 EBNA1BP2 HNRNPH2 REXO4 EWSR1 PSMC1 FAU GTPBP4 DPF2 MTDH CDC42 PAIP2B MBD3 GORASP2 SIGLEC1 CDC20 TLE5 APOE PRMT1 MPEG1 NANS OS9 TUBB2A STAT5A PJA2 ARID1B MRPL55 EIF5A DUT SREBF2 GTSF1 CSNK2A2 UROD HAX1 TMED10 BUD31 CSTB JUND SARAF SEC11C NICOL1 SELENOP RPLP0 CLINT1 LAPTM4A DECR2 DYNLRB1 CNOT1 SLC12A7 SRSF7 PPP6R2 ARRB2 METAP2 ATP5PB ASNS SERPING1 SSBP4 LYZ IL6ST TUBB4B C1QB HCK TP53INP1 BLVRB CD163 QRICH2 SLC25A4 MAGEH1 CTSW MDFIC PSMA7 RCSD1 NUFIP2 GRK2 ATP6V1G1 AKR1B1 ZNF524 DXO RPS28 MAF MED13 DNASE2 S100A8 PSD4 MYCBP2 JADE2 MFN1 CTDSP2 UQCR10 UBXN1 CDCA8 TSPAN14 GLO1 SNRPE MT1E TRANK1 GHITM TMCO1 MLLT6 SEC62 H2AZ1 RPS3 SFT2D1 BRI3BP FBRS RNF144B CCL4 MICOS13 SLBP COX5A RPL26 NDUFA3 FKBP11
Column: 13073_2022_1110_MOESM12_ESM.xlsx-Sheet1-gene
Caption: and autologous stem cell transplantation, we performed differential expression analysis (Fig. 3J, Additional file **12**)  Additional file 12: Table S10. DE genes of hyperexpanded clone after vs. before treatment

Genes (95): EIF3F CABLES1 PIM3 RASGEF1B FAM168B ISCU CACNB3 IFI30 TUBB2B SLAMF7 FBXL20 GPR132 BRAP RAB2A SH2B3 MYB CRTC3 SLC2A6 INSYN2B YPEL3 PHC2 TRAT1 CERK IL2RG NPEPPS KDM5B CD5 SCIN QRICH1 SNTB1 RASSF2 KLF3 KDM4B SPI1 SEC24B PIAS2 BCL3 CD74 PARP3 CD19 JAK2 SPRY1 RNF149 SGPP1 IKZF2 ITGAE SLAMF6 CSNK1D GPR35 SLC28A2 OSBPL11 MKRN1 GNA13 TBC1D22B B3GNT2 POU2AF1 LGMN FOXO1 CAMK2D RELB PIGH NOTCH2 IFT80 SNX18 PIP4P1 FRRS1 NSMCE1 GATA3 TAMALIN ASAP1 BCL6 PINK1 SWAP70 TNIP1 LATS2 MAP2K7 MTMR3 NDUFV1 CCNG2 NR4A1 TMEM243 CLN6 DTWD1 FAS CCR7 IER5 SLC25A33 ATP6V0D1 RARA ZFP62 PNRC1 UTP15 PCGF5 EML4 WTAP
Column: 13073_2022_1110_MOESM14_ESM.xlsx-Marker_genes_exhaustion_and_ISG-Singer_dysfunction_module
Caption: biopsy-derived cells showed a higher exhaustion score than blood-derived cells (Fig. 4F, Additional file **14**)  Additional file 14: Table S12. Published exhaustion gene signatures

Genes (93): SSBP1 TYK2 ADAT3 COG2 SLC35A1 SEPHS1 KPNB1 COMMD10 PARL ERP44 GRPEL1 MAVS DYNC1LI1 ABHD10 EIF4E2 ANAPC5 EHBP1L1 LRRK1 STX18 DNAJC14 REXO2 PEX19 ZDHHC6 DRG2 VMP1 NAGLU LAMTOR1 ACOT8 USF1 MYG1 GIMAP7 MRPL16 ALDH3A2 AAR2 SARS2 DPCD KLHL27 HAUS5 TSPAN4 GPAA1 TARDBP NEU3 INIP SNAPC1 PUF60 TBCC VPS53 RIT1 LSM4 RBM18 EXOSC4 FKBP2 ETFBKMT SLBP CCDC127 HSPA1B DPY30 FARSB EIF2D SLC9A8 DOHH PTCD1 RAD50 HMGB1 ARPP19 LMAN1 MTG1 TCEA1 CYB5B TMEM167A ANAPC15 ACAT2 ACTR10 NUDT16L1 GMPPB POFUT2 CTCF COG4 REEP4 PMPCB RAD18 COMMD3 ASRGL1 ZBTB38 THUMPD3 PAOX GGH DNAAF2 H1-2 TAF6 SDF2L1 CDCA7L DPH6
Column: 13073_2022_1110_MOESM14_ESM.xlsx-Marker_genes_exhaustion_and_ISG-Singer_activation_module
Caption: biopsy-derived cells showed a higher exhaustion score than blood-derived cells (Fig. 4F, Additional file **14**)  Additional file 14: Table S12. Published exhaustion gene signatures

Genes (245): MAP3K5 RHOQ FFAR2 IL13RA1 OSR2 GJA1 RBP1 PLPP2 TULP4 ENPP2 RGS1 IL2RB TMEM163 HHEX DCLK1 IMPA2 LTBP3 ANXA2 LGALS3 TTC39B STAT3 MYO10 ELMO2 FAM20A COPZ2 ALCAM NFIL3 FILIP1 LAG3 SLC39A14 ALDOC PRF1 CLIP3 GLRX CYSLTR2 KCTD11 IER3 GCNT1 PLOD2 UPP1 PDPN INHBA GEM LAMP2 GZMB EMP1 GPT2 ENTPD1 KSR1 SERPINB9 BNIP3 NIBAN2 IL10RA IFITM1 LILRB4 SPP1 CXCL10 RIPK3 TIGIT IL1R2 ISG15 GNB5 SELP ERO1A VIM PROCR GEMIN8 KAT6B TNFRSF8 KLRC2 GBP3 NDRG1 GIMAP7 TIMP1 CELA1 IL21 IL6ST SYT11 TNFSF9 PIK3AP1 MXI1 LGALS3BP CCR5 HIF1A NAMPT STOM IRF4 DHX58 WDR54 ADAM19 PLEKHO2 NEDD4 ADAM9 PIWIL2 ABCA1 ADAM8 IL12RB1 CREB3L2 IL10 EAF2 ISG20 TBX21 NKG7 ERN1 GSTM1 SKAP2 VMP1 CHIT1 SNX10 GGTA1 PLAC8 PREX1 OAS2 CHST2 IRF1 PHACTR2 EVA1B PPME1 ZBP1 ETV6 PRSS2 AUH SEC24D CDH17 CYSLTR1 ACADL LITAF GOLGA7 PPP1R3B HEXB BCL2L15 ARHGAP18 PKP2 STYK1 RORC GABARAPL1 TTC39C IFIH1 CHST11 HAVCR2 RHOC GBE1 SDC4 IRF9 PARP14 SELENOM IGF2BP2 FNDC3A SLC7A3 RAB11FIP5 EMILIN2 IL1R1 DST HPSE AGPAT3 NFIA ASB2 LAT2 RUNX2 SLC66A3 ZEB2 TPD52 CCR2 SLC41A2 TGFB3 GPR65 OCIAD2 S100A6 CD93 GBP6 LRRK1 PGLYRP1 AHR KLF10 ID2 PADI2 NEB GATM ARMCX3 TRIB3 ANXA3 AHNAK APLP1 TMCC3 RAB31 NEK6 CD68 GALC SLAMF7 ABCB9 PLEKHF1 PTPN3 IFITM3 CDK6 VLDLR DDR1 FGL2 CTSA USP18 CERCAM OIT3 LPAR3 DAPK2 SLC2A3 SPATS2 PYGL IL33 CHAC1 ETS1 FRMD4B RAB27A FLOT1 OLFM1 EGLN3 LPXN GPM6B SDCBP2 HHAT ATP6V0D2 PRDM1 TUBB6 MED12L SDC1 KLRD1 S100A4 RIPOR2 ARL5A GADD45G GMFG SPECC1 NXPE3 SRGAP3 LY75 TPBG MAF IRF8 SQOR OVOL2 IL2RA TCP11L2 ATF6 C3 HOPX SLC4A11 STAT1
Column: 13073_2022_1110_MOESM14_ESM.xlsx-Marker_genes_exhaustion_and_ISG-Chihara_IL27_coinhibitory_module
Caption: biopsy-derived cells showed a higher exhaustion score than blood-derived cells (Fig. 4F, Additional file **14**)  Additional file 14: Table S12. Published exhaustion gene signatures

Genes (28): HLA-DMA SH2D1A ZC3H7A TNFRSF1B MYO7A FAM3C KCNK5 TMBIM6 EIF3L IFI16 WARS1 ATP1B3 CD200 TNFRSF9 EGR2 UQCRC1 RGS2 CRTAM CD27 RNF19A THADA XCL2 INPP5F SLA FDFT1 CXCL13 TIGIT PARK7
Column: 13073_2022_1110_MOESM14_ESM.xlsx-Marker_genes_exhaustion_and_ISG-Tirosh_exhaustion
Caption: biopsy-derived cells showed a higher exhaustion score than blood-derived cells (Fig. 4F, Additional file **14**)  Additional file 14: Table S12. Published exhaustion gene signatures

Genes (10): TIGIT LAG3 ICOS PDCD1 HAVCR2 CTLA4 TNFRSF9 CD226 CD27 TNFRSF4
Column: 13073_2022_1110_MOESM14_ESM.xlsx-Marker_genes_exhaustion_and_ISG-Canonical_exhaustion
Caption: biopsy-derived cells showed a higher exhaustion score than blood-derived cells (Fig. 4F, Additional file **14**)  Additional file 14: Table S12. Published exhaustion gene signatures

Paper: PMC9509601 (part 7 of 7)
